Source: Rummagene, which extracts columns of genes from supplementary tables. Genes are given as human symbols even where the study used another organism, and not in the table's order.

Genes (11): CXCR1, CXCR2, EGF, EGFR, FCGR1A, ICAM1, IL6, MMP2, MMP7, STS, TF
Column: v1.xml-Table_2-Gene

Paper: PMC3174848
